Paper: PMC10689813
Gene lists read by software from the paper's tables and supplementary files (Rummagene). Names were converted to human gene symbols, whatever the organism studied; row order is not kept.

Column: 12276_2023_1115_MOESM3_ESM.csv--gene
Caption: and three other macrophage subsets to identify significantly upregulated genes in specific subsets (Fig. **2**)  Supplementary Table S2
Genes (826): A2M, ABCA1, ABHD5, ABI3, ABL2, ACP5, ACSL1, ACTB, ACTG1, ADA2, ADAMDEC1, ADAP2, ADGRE2, ADGRE5, ADM, AFF4, AHNAK, AHR, AIF1, AKAP13, AKAP9, AKR1A1, AKR1B1, ALDOA, ALOX5AP, ANKRD12, ANXA2, ANXA5, AOAH, AP2S1, APLP2, APOE, AREG, ARHGDIB, ARL4C, ARL5B, ARL6IP1, ARL6IP5, ARL8B, ARPC1B, ARPC2, ARPC3, ARPC5, ASAH1, ATF3, ATP13A3, ATP1B1, ATP1B3, ATP2A2, ATP2B1, ATP5F1B, ATP5F1E, ATP5MC2, ATP5MC3, ATP5MG, ATP6AP2, ATP6V0C, ATP6V0E1, ATP6V1F, ATP6V1G1, AXL, B2M, B3GNT5, B4GALT1, BAG3, BASP1, BAZ1A, BCL2A1, BCL3, BHLHE40, BID, BIRC3, BRD2, BRK1, BST2, BTF3, BTG1, BTG2, C1QA, C1QB, C1QC, C1orf54, C2, C3, C3AR1, C5AR1, CALHM6, CALM1, CALM2, CALR, CANX, CAPG, CAPZB, CCL2, CCL20, CCL24, CCL3, CCL3L3, CCL4, CCL4L2, CCNL1, CCRL2, CD14, CD163, CD163L1, CD164, CD209, CD300A, CD4, CD40, CD44, CD52, CD53, CD55, CD59, CD63, CD68, CD72, CD74, CD81, CD83, CD84, CD86, CD93, CDKN1A, CEBPB, CEBPD, CFD, CFL1, CFLAR, CH25H, CHCHD2, CHD1, CHMP1B, CHMP4B, CITED2, CKS2, CLEC10A, CLEC7A, CLIC1, CLK1, CLTA, CMTM6, COTL1, COX4I1, COX5B, COX6B1, COX6C, COX7C, COX8A, COXFA4, COXFA4L3, CPM, CPVL, CREG1, CREM, CSF1R, CSRNP1, CST3, CSTB, CTNNB1, CTSA, CTSB, CTSC, CTSD, CTSH, CTSS, CTSZ, CXCL1, CXCL10, CXCL12, CXCL16, CXCL2, CXCL3, CXCL8, CXCL9, CXCR4, CYB5D1, CYBA, CYBB, CYCS, CYRIA, DAB2, DAPK1, DBI, DDIT4, DDX17, DDX3X, DDX3Y, DDX5, DMXL2, DNAJB1, DNAJB6, DNASE1L3, DOCK4, DPP7, DSE, DST, DUSP1, DUSP2, DUSP4, DUSP6, DYNLL1, EBI3, EDEM1, EEF1A1, EEF1B2, EEF1D, EEF2, EGR1, EGR2, EGR3, EHD1, EIF3F, EIF3G, EIF3K, EIF4A3, EIF4E, EIF5, ELF1, ELL2, ELOB, ENO1, EREG, ERN1, ERP29, ETS2, ETV3, EZR, F13A1, FABP5, FAM110A, FAM53C, FAU, FCER1G, FCGBP, FCGR1A, FCGR2A, FCGR3A, FCGRT, FGL2, FILIP1L, FKBP1A, FMNL2, FNBP1, FNIP2, FOLR2, FOS, FOSB, FOSL2, FOXO3, FPR3, FRMD4B, FTH1, FTL, FUCA1, FYB1, G0S2, GAA, GABARAP, GADD45B, GAPDH, GBP1, GBP2, GEM, GIMAP4, GK, GLA, GLIPR1, GNA13, GNAI2, GNG5, GNS, GPNMB, GPR183, GPR34, GPX1, GPX4, GRINA, GRN, GSTK1, GSTP1, GTF2B, H3-3B, HBEGF, HCST, HERPUD1, HES1, HEXA, HEXB, HIF1A, HINT1, HLA-A, HLA-B, HLA-C, HLA-DMA, HLA-DMB, HLA-DOA, HLA-DPA1, HLA-DPB1, HLA-DQA1, HLA-DQA2, HLA-DQB1, HLA-DRA, HLA-DRB1, HLA-DRB5, HLA-E, HMGN2, HNRNPA1, HNRNPH1, HNRNPU, HSP90AA1, HSPA1A, HSPA1B, HSPA5, HSPA6, HSPA8, HSPD1, HSPE1, HSPH1, ICAM1, ICAM4, ID2, ID3, IER2, IER3, IER5, IFITM3, IFNGR1, IFRD1, IGF1, IGSF6, IL10, IL10RA, IL18BP, IL1A, IL1B, IL1RN, IL23A, IL2RA, IL6, INSIG1, IQGAP1, IQGAP2, IRAK2, IRF1, IRF2BP2, IRF8, IRS2, ITGA4, ITGAV, ITGB2, ITM2B, ITM2C, ITPR2, IVNS1ABP, JAML, JMJD1C, JUN, JUNB, JUND, KCNMA1, KCTD12, KDM6B, KIF1B, KLF10, KLF2, KLF4, KLF6, KMO, KYNU, LAG3, LAIR1, LAMP2, LAP3, LAPTM4A, LAPTM5, LCP2, LDHA, LGALS1, LGALS3, LGALS3BP, LGMN, LILRB2, LILRB4, LILRB5, LIMS1, LIPA, LITAF, LMNA, LPAR6, LRRFIP1, LSP1, LST1, LY86, LYN, LYZ, M6PR, MACF1, MAF, MAFB, MAFF, MAN2B1, MAP2K3, MAP3K8, MARCKS, MARCKSL1, MAT2A, MCL1, MCTP1, MERTK, METRNL, MFSD1, MGAT1, MGAT4A, MIDN, MIF, MMP19, MMP9, MPEG1, MRC1, MS4A4A, MS4A6A, MS4A7, MSR1, MT-ATP6, MT-ATP8, MT-CO1, MT-CO2, MT-CO3, MT-CYB, MT-ND1, MT-ND2, MT-ND3, MT-ND4, MT-ND4L, MT1X, MT2A, MTDH, MXD1, MYADM, MYL12A, MYL12B, MYL6, MYO9B, NAAA, NABP1, NACA, NAIP, NAMPT, NCF1, NCOA4, NDFIP1, NDUFB2, NEU1, NFE2L2, NFKB1, NFKB2, NFKBIA, NFKBID, NFKBIE, NFKBIZ, NINJ1, NLRP3, NPC2, NPM1, NR4A1, NR4A2, NR4A3, NRP1, NRP2, OAZ1, OLFML3, OLR1, OSM, OST4, OTUD1, OTULINL, PABPC1, PARP14, PCBP2, PCF11, PDE4B, PDE4DIP, PDGFB, PDIA3, PDIA6, PELI1, PER1, PFDN5, PFKFB3, PFN1, PGK1, PHACTR1, PHLDA1, PHLDA2, PILRA, PIM3, PKM, PLAAT4, PLAU, PLAUR, PLBD1, PLD3, PLEK, PLIN2, PLSCR1, PLTP, PLXDC2, PMAIP1, PNP, PNRC1, POLR1F, POMP, PPDPF, PPIA, PPIB, PPIF, PPP1CB, PPP1R10, PPP1R15A, PPP1R15B, PPT1, PRDM1, PRDX1, PRDX3, PRMT9, PRNP, PRRC2C, PSAP, PSMB10, PSMB8, PSMB9, PSME1, PSME2, PTGER4, PTGS2, PTMA, PTPN1, PTPRC, PTPRE, PXDC1, PYCARD, QKI, RAB20, RAB31, RACK1, RALGDS, RANBP2, RAPGEF2, RASGEF1B, RASSF4, RBKS, RBM3, RBM39, RBM47, RCAN1, REL, RGCC, RGL1, RGS1, RGS2, RHBDF2, RHOA, RHOB, RHOG, RILPL2, RIPK2, RNASE1, RNASE6, RNASET2, RNF13, RNF130, RNF144B, RNF149, RNF213, RPL10, RPL10A, RPL11, RPL12, RPL13, RPL13A, RPL14, RPL15, RPL18, RPL18A, RPL19, RPL21, RPL22, RPL23, RPL23A, RPL24, RPL26, RPL27, RPL27A, RPL28, RPL29, RPL3, RPL30, RPL31, RPL32, RPL34, RPL35, RPL35A, RPL36, RPL36A, RPL36AL, RPL37, RPL37A, RPL38, RPL39, RPL4, RPL41, RPL5, RPL6, RPL7, RPL7A, RPL8, RPL9, RPLP0, RPLP1, RPLP2, RPN2, RPS11, RPS12, RPS13, RPS14, RPS15, RPS15A, RPS16, RPS17, RPS18, RPS19, RPS2, RPS20, RPS21, RPS23, RPS24, RPS25, RPS26, RPS27, RPS27A, RPS28, RPS29, RPS3, RPS3A, RPS4X, RPS4Y1, RPS5, RPS6, RPS7, RPS8, RPS9, RPSA, RTN4, S100A10, S100A11, S100A4, S100A6, S100A9, SAMSN1, SASH1, SAT1, SCAMP2, SCARB2, SCPEP1, SDC3, SDS, SEC61B, SELENOK, SELENOP, SELENOS, SERF2, SERPINA1, SERPINB9, SERPINF1, SERPING1, SERTAD1, SFPQ, SGK1, SGPL1, SH2B3, SH3BGRL, SH3BGRL3, SIGLEC1, SIGLEC10, SIRPA, SKIL, SLAMF7, SLC1A3, SLC25A3, SLC25A44, SLC25A5, SLC25A6, SLC2A3, SLC3A2, SLC40A1, SLC43A2, SLC7A5, SLC8A1, SLCO2B1, SNX9, SOCS3, SOD2, SON, SPAG9, SPI1, SPINT2, SPP1, SQSTM1, SRGN, SRP14, SRRM2, SRSF2, SRSF5, SRSF7, ST8SIA4, STAB1, STAT1, STK17B, STX11, STX4, SUB1, SUMO2, SUSD6, SYAP1, SYNGR2, TACC1, TAGAP, TAGLN2, TAMALIN, TANK, TAOK3, TAPBP, TBXAS1, TCF4, TCHH, TCN2, TFRC, TGFB1, TGFBI, TGFBR2, TGIF1, TGOLN2, THAP2, THBD, THBS1, TIMP2, TIPARP, TKT, TLR2, TMA7, TMBIM6, TMEM107, TMEM123, TMEM176A, TMEM176B, TMEM59, TMSB10, TMSB4X, TNF, TNFAIP2, TNFAIP3, TNFAIP8, TNFRSF1B, TNFSF10, TOMM7, TPI1, TPM3, TPM4, TPP1, TPRA1, TRA2B, TRAF1, TRIB1, TSC22D1, TSC22D2, TSC22D3, TSPAN4, TTYH3, TUBA1B, TUBB, TUBB4B, TXN, TXNIP, TYROBP, UBA52, UBE2J1, UBL5, UCP2, UQCR10, UQCR11, UQCRB, UQCRH, USP36, UTRN, VAMP5, VAMP8, VEGFA, VIM, VMO1, VMP1, VPS13C, VPS29, VSIG4, VSIR, WSB1, WTAP, WWP1, XBP1, YBX1, YBX3, YPEL5, YWHAB, YWHAH, YWHAZ, ZC3H12A, ZC3HAV1, ZEB2, ZFAND5, ZFHX3, ZFP36, ZFP36L1, ZFP36L2, ZNF267, ZNF331

Column: 12276_2023_1115_MOESM2_ESM.csv--M1-signature
Caption: TEX score was defined by the mean expression value of TEX-related gene sets (PDCD**1**)  Supplementary Table S1
Genes (16): APOL3, CD36, CD40, CD80, CXCL10, CXCL9, DDX5, IL1A, IL1B, IL23A, IL6, MNDA, NOS2, SOCS3, STAT1, TNF

Column: 12276_2023_1115_MOESM2_ESM.csv--M2-signature
Caption: TEX score was defined by the mean expression value of TEX-related gene sets (PDCD**1**)  Supplementary Table S1
Genes (9): C1QA, C1QB, C1QC, CD163, CD209, MRC1, MS4A4A, MSR1, STAB1
